Source: Rummagene, which extracts columns of genes from supplementary tables. Genes are given as human symbols even where the study used another organism, and not in the table's order.

Genes (201): ABCB1 ABL1 ADCY4 ADGRB2 ADGRE1 ADGRG1 ADORA2B AGT ALAD ALKBH5 AMMECR1L ANKRD35 ATL2 ATP5F1A ATP5F1B ATP5F1D ATXN7L1 BBLN BIRC3 C1S CALCR CAPN10 CCKBR CCL18 CCNA2 CCND3 CD200R1 CD44 CD6 CD63 CDC26 CENPA CHAF1B CHRD CKLF CLASP1 CLASP2 COPE COPS2 CPEB2 CPSF7 CSF3 CTNNA1 CYP26B1 DBH DIABLO DOCK1 DRD2 DSC2 ECE1 EEF1E1 EFNB1 EIF3B FAM163A FAM216B FANCA FCGR1A FERMT2 FGFR4 FPR2 FSTL4 FZD4 FZD8 GABRA4 GAREM1 GBE1 GINS2 GLT8D1 GOT1 GPC3 GPSM2 GREM2 GRID2 GSPT1 HLA-DQB1 HLA-DRB4 HNRNPDL HOXB8 HTR2A IL10RB IL36R IMPDH1 ISCU ITGB1 KCNJ10 KCNMB4 KDR KPNA6 LCN2 LDHC LEF1 LPAR2 MCM5 MED11 MED12 METTL13 MICAL2 MILR1 MKLN1 MLF1 MRPL33 MRPS18B MRPS35 MSLN MTCH2 MTPAP MUC8 MYBPC1 MYO5A NAXE NDUFA13 NDUFB8 NDUFV3 NEDD4 NOS2 NR1I2 NTRK2 ORC1 P2RX2 PAPOLA PCDHGA2 PDCD2L PDCL PGAP4 PGF PHB1 PHB2 PIGA PJA2 PKMYT1 PLAUR PLXNA2 PML PMM1 PTGER3 RARB RBFOX1 RBM3 RGS2 RLIM RNASEH2B RNF185 RNF38 RNF44 RRAS RUNX1 SCIN SCN2A SEC22A SENP1 SERPINE1 SERPING1 SFRP2 SFTPB SHROOM2 SKAP1 SLCO1C1 SMAD1 SMC1A SNCAIP SNTA1 SNX2 SPRY1 SRC SRI SRPX2 SRSF1 SSBP2 STAP1 SULF2 TARP TAS1R3 TEC TENT5C TGFB1 TGFBR3 TIMM8B TLK2 TNFSF8 TP53INP2 TRAF3 TRIB2 TRPM4 TSC22D3 UAP1 UBAP1 UBC UBE2G2 UBQLN3 UHMK1 UPP1 VASP VPS25 VPS53 WASHC5 WDR36 WDR45 WNT3 YPEL3 ZFC3H1 ZNF585A
Column: EMS117977-supplement-Supplementary_Data2.xlsx-6235_preselected_GeneSets-Unnamed_396
Caption: run the final BubbleMap analysis, we used a total of 24 selected gene sets (**Supplementary Data 2**)

Genes (204): ABCC5 ACTN1 ADIPOR2 AGER ALDH6A1 ALMS1 APOH ARPC5 ARSG ATG14 ATP1A2 ATP5MC3 ATP6V1G3 BCAR1 BCL9 BGN BIRC2 BMP1 BYSL C1QTNF3 C1R C3AR1 C5AR1 CALCR CAPN13 CASK CCL3 CD14 CDC42 CDH2 CFDP1 CGN CH25H CHAC1 CHST3 CLCN6 CLEC11A COL6A2 CORO1A CRACDL CTSS CXCL2 CYB5R1 CYP26C1 CYP2A6 CYTH1 DBI DCHS2 DEFB125 DHRS4 DNAJB2 DNAJC5 DRC3 DRP2 DTNA ECEL1 EDIL3 EIF5 ELOVL2 EPB41L2 ERBIN F5 FADD FAM216A FBLN5 FGF12 FLT1 GABBR2 GALC GDF3 GEMIN5 GLRX GNAI2 GNAT3 GNE GRM7 HHIPL1 HLA-DQB1 HOXC4 HTR2B IFIT1 IFNK IL13RA1 IL1R2 ING3 IRF2 JAM2 JPH2 KLF12 KRT76 LCE1A LDHA LRIT3 LRPPRC LYN MACROH2A1 MAD1L1 MAOB MBD3 MBLAC2 MBTPS1 MGAT1 MNDA MOXD1 MPRIP MRPL24 MRPS33 MRPS34 MT1H MTHFD2L MUCL1 MYF6 NAPA NAPEPLD NCBP2 NDUFV3 NELFE NINJ1 NKX2-2 NMU NPM1 NPTX1 NRK NUDT6 OPHN1 OR4K2 OSBPL8 OSTF1 P2RX1 P2RX6 P4HTM PCDHA1 PCDHA7 PGLYRP3 PHEX PIM1 PLAC8 PLK2 PNN POLR2K PPID PRXL2A PTAFR PTCD3 PTGS1 PTGS2 RAB11FIP5 RAB5A RAC1 RBM24 RBMS3 RELN RFX4 RNF123 RNF17 RNF39 RPGRIP1L RUSC1 RXRG SCD SCN3A SEMA6D SENP1 SERINC5 SERPINE1 SFXN3 SHLD1 SLC12A1 SLC3A2 SMC3 SPARC SPHK1 SPINT1 SREBF1 SRPX2 SSX2IP SYNCRIP TAX1BP1 TCF7 TENM1 TENM2 TFAM TGM1 TGM2 THOP1 TIMM22 TMX1 TNFSF13 TRAT1 TRIM15 TUBG1 UBB UBE2D1 USP39 VDAC3 WIPF1 WNT3A WTAP ZCWPW1 ZDHHC21 ZNF10 ZNF274 ZNF404 ZNF585B
Column: EMS117977-supplement-Supplementary_Data2.xlsx-6235_preselected_GeneSets-Unnamed_397
Caption: run the final BubbleMap analysis, we used a total of 24 selected gene sets (**Supplementary Data 2**)

Genes (203): ABR ABT1 ACACA ACOX2 ACSM6 ADCYAP1R1 ANP32E APP ARL13B ATP13A3 ATP5F1C ATP6V1B2 ATP9B ATXN7L1 AVPR2 BAZ2B BBS4 BCL3 BECN1 BHLHE40 BMP2 BOLA1 C5 C8G CACNA1D CACNA2D3 CAPN3 CCNB2 CD1B CHCHD6 CHD1 CHMP1B CHMP7 CITED1 COBLL1 COLEC11 CRADD CREB3L1 CSTA CTSZ CYP11A1 DARS1 DCTN5 DDB2 DGKE DRC10 EPCAM EPHA1 EPHA2 F2RL3 F3 FAM234A FBP1 FER FMO1 FOLR3 FZD1 GIMAP4 GLI3 GNA11 GNAI1 GNG11 GPD1 GPR148 GRB7 HEATR3 HIBCH HOXC13 HTR2C IFNA16 IL12B IL1A ING2 IRF1 ITGA8 KATNIP KCND3 KIT KLF13 KPNA4 KRT19 LAMTOR1 LGALS3 LMCD1 LRPPRC LRRC57 LRRN1 LYN MAP2K6 MAP2K7 MAP3K10 MBP MDH2 MED13 MORF4L2 MSH6 MT2A MTIF3 MTX2 MUL1 MYH9 MYO5A MYRF NAMPT NCF1 NFE2L3 NOCT NOVA1 NPNT NRROS NUSAP1 OLFM1 OLR1 OPHN1 OR7C1 OVGP1 OVOL1 P2RX7 P2RY1 P4HA1 PAQR3 PCDHA8 PDCD11 PDCD6 PDGFB PGAM2 PI16 PIK3IP1 PIMREG PINK1 PKN2 PLSCR4 PMEPA1 PPP1R15B PREB PRKG1 RAB11FIP1 RAD23B RBP4 RDH13 RELB RETSAT RGS5 RHBDF1 RNASE2 ROBO2 RPL14 RPL22 RPL32 RPL36AL RPL6 RPS27L RRBP1 RUNX1 RUNX1T1 SCN9A SEMA4G SIRPA SIRT4 SLC27A5 SLC2A4RG SLC2A6 SLC33A1 SLC3A1 SOCS5 SPI1 SPOCK1 SPON2 SRSF3 TACR1 TAOK2 TCEAL1 TCTA TFF3 TFRC TGFBR2 TGM2 TLCD3A TNIP3 TNNI2 TOMM20 TP73 TPCN2 TPP2 TRAM2 TRAPPC10 TSPAN9 TSPYL4 TUBA4A TUBB3 TXNDC17 UBQLN1 USP14 VAV1 WARS2 WAS WNT2B WWC3 YWHAG ZEB2 ZNF512B ZNF557 ZNF646
Column: EMS117977-supplement-Supplementary_Data2.xlsx-6235_preselected_GeneSets-Unnamed_398
Caption: run the final BubbleMap analysis, we used a total of 24 selected gene sets (**Supplementary Data 2**)

Genes (204): ABCE1 ACAT1 ACLY ADA ADARB1 ADGRF1 AKAP1 AKAP19 AQP4 ARFGAP1 ATP5IF1 ATP9A B9D1 BCL3 BET1 BICRAL BIN2 BLNK BLOC1S3 C4BPB CA7 CACNG2 CACTIN CADM2 CALM3 CBX2 CBX8 CCNE2 CD200R1 CD6 CD68 CDK4 CENPA CFAP45 CHML CITED2 CLN8 CMA1 CNOT12 COBL COMMD9 COX7A1 CRACR2A CSTB CYP19A1 CYP1B1 DDX6 DLST DNM1L DRD1 EIF1 ENPP1 EPS8L3 F2 FAM89B FARS2 FEM1B FN1 FOLR2 FOS FOXP1 FOXP3 FPR1 FYCO1 GABRA1 GBE1 GLI3 GLS2 GNAS GOLM1 GPRC5B GRK5 GRM7 GTF2E2 H2AX HARS2 HIPK2 HMG20B HNF1B HOXB5 HTR1F HTR4 IFI6 IGFBP3 IKBKB IL15 IL1B ING4 INO80 IP6K2 IQSEC1 IRF1 ITPR1 ITPRIPL2 ITSN2 KIAA0040 KIF3C KLF5 KLHDC4 KRT17 LAMP2 LAMTOR1 LRRC8D LRSAM1 LSM14A LYRM9 MAF MAP3K7 MAPK8IP3 MASP1 MB MCRS1 MECP2 MGAT3 MKNK2 MMP9 MRPL1 MRPL14 MRPL41 MRPL57 MRPL58 MSN MYG1 NECAP2 NEURL2 NOS3 NOVA1 NQO2 NR1H4 NSD2 NT5DC2 NUP62 OR8G5 P2RX7 PARG PARM1 PCDHA9 PDPN PFN2 PHF8 PIGQ PIGS PIP5K1B PITX1 PLA2G4A PLXND1 PNPLA2 PPP1R12A PRPF4 PRTN3 PSMD10 PTEN PTGER3 PTGR3 RAB10 RAB27A RAD50 RNF19A RPL24 RPRML RTN4RL2 SCPEP1 SGMS1 SKP2 SLC16A3 SLC20A2 SLC25A33 SLC7A5 SNTG1 SNX18 ST6GAL1 STIMATE SYK SYPL2 TAAR5 TAF10 TAGLN TBL3 TET2 TFPI TGFBR2 TGM3 TLR1 TLR7 TMBIM6 TMEM117 TOGARAM2 TP63 TPST1 TSPAN32 TUBA4B UAP1 UBASH3B USP34 VCL VEGFA VTCN1 WBP1L WDR33 WDR83 WNT10B WNT4 XKR6 ZNRF1
Column: EMS117977-supplement-Supplementary_Data2.xlsx-6235_preselected_GeneSets-Unnamed_399
Caption: run the final BubbleMap analysis, we used a total of 24 selected gene sets (**Supplementary Data 2**)

Genes (199): AARS2 ABCA4 ACSM1 ACTG2 ACTR1B AFF4 AHCY AKAP11 AKAP3 ALDH18A1 APOA2 APOL3 APTX AQP1 AREG ARHGDIB ARIH2 ATP1A3 ATP23 ATP5F1A ATP5F1D ATXN1 AXL B2M BLK BMP8B BTN3A2 C1QTNF7 CA2 CALML5 CAMP CARD8 CDON CDR2L CENPL CEP350 CFAP74 CFH CNOT6 COL4A2 CORO1B CPOX CXADR DAG1 DAPK2 DDIT4 DEF8 DEFB115 DIP2A DLGAP2 DUOX2 DUSP6 EDEM3 ELFN1 ELMOD2 ELOA2 EPPIN ERMP1 EXO5 EXOG EZR FAS FGF22 FLT3LG FOXJ3 FOXP1 FOXP2 FSHR FTH1 GFPT2 GP1BB GSS GUCY1A1 H2AC17 HAPSTR1 HS3ST3B1 HTATIP2 HTR5A IDS IFI44 IFNA8 IL36A ING3 INPP5J IRAK2 IRF2BPL IRF7 ISG20 ITGAV JPH2 KCNH4 KCNN3 KDM4E KDM7A KIF13B KIF20B KIF21B LAMB3 LIF LOXL2 LPAR2 LRGUK LTBP3 LYRM1 MAFG MALL MBD6 MBTPS2 MCM2 MDFI MEOX1 METAP2 METTL9 MMP14 MMP2 MRPL43 MRPS26 MYL9 MYLK NCK1 NDFIP2 NDUFA2 NDUFB11 NDUFB8 NDUFS7 NEK2 NLN NOVA1 NUCB1 OCSTAMP ORM2 OXCT1 P2RX1 PAK1 PCDHB9 PDE4B PEX3 PEX5L PIGO PITHD1 PITX2 PKM PLA2G1B PLAG1 PLXDC1 PPTC7 PRDX6 PRKCE PRKCZ PROC PSMB5 PSMC4 PSMD8 PTPN9 RAB4B RALB RANGRF RBM24 RBMS1 RFX3 RFX4 RIT1 RNF7 RPL37 SCRN1 SEMA6A SERPINH1 SETDB2 SKA1 SLC26A9 SORBS2 SPARC SPRED2 ST6GAL1 STX5 TAB2 TCEAL3 TENT2 TFCP2L1 TGM4 TLR4 TMEM125 TMEM126B TMUB1 TPM3 TRAF1 TYRP1 TYSND1 UBC VCF1 VEGFA VLDLR VPREB3 VPS36 WSB2 ZMIZ2 ZNF777 ZP3 ZSCAN2
Column: EMS117977-supplement-Supplementary_Data2.xlsx-6235_preselected_GeneSets-Unnamed_400
Caption: run the final BubbleMap analysis, we used a total of 24 selected gene sets (**Supplementary Data 2**)

Genes (204): ACVRL1 AKAP12 AKT1 AQP3 ARHGAP29 ATP13A4 ATP23 BCL9 BTK C16orf86 C3AR1 C9orf78 CACNG2 CALHM6 CALM3 CASP4 CD1E CD34 CD69 CDHR4 CDKL5 CEACAM1 CKMT2 CMKLR1 CORO1C COX6B1 COX7A2 CPQ CSNK1G1 CXCL1 CXCL14 CXCR4 CYLD CYP11B2 CYP4F11 CYP51A1 DAO DAZAP2 DHRS13 DHTKD1 DHX58 DHX8 DLX1 DNAJC16 DPP3 DSP DSTN DUOXA1 EEF1A2 EIF5A ELP5 EMP1 ENPP2 ENSA ENTPD4 EPHA1 EPN2 EXOC3L4 F3 FAM162A FAM193B FBXW10 FHL1 FLT3LG FNDC3A FTH1 FXR1 FXYD1 GAA GABRA1 GATA4 GLCE GNAI2 GP5 GPER1 GRAMD4 GRIA3 HBD HELLS HERC1 HFE HNRNPUL1 HOXB4 HTR2B HTR6 IFFO1 IFI16 IFNA10 IFNB1 IGFBP6 IL1R1 IMMT INMT IRAG1 ISCA1 ITGAX KCNB2 KDM1A KLK6 LAMP3 LGR6 LIN52 LRRTM4 MAGED1 MATN4 MFGE8 MICAL1 MPP3 MPZL1 MRPL21 MRPS16 MVB12A MXD1 MYO5C NDUFAB1 NDUFS2 NFKBID NHLH1 NME1 NOD2 NOLC1 NONO NR3C2 NUB1 OGDH OR9G4 PAGE1 PAM PARD6B PCDH17 PCDH9 PCDHA2 PDE4A PDE4B PGM2 PHPT1 PI15 PLXDC2 PNP PPP1R8 PPP3CB PRELID1 PSAP PSME3IP1 PTX3 RAB34 RAN RBMX RDH10 RFX5 RGN RHOJ RIPOR1 RMDN3 RNF31 RNF5 RPL39L RPS6 RTN2 SASH1 SEC24D SECISBP2L SEMA4B SIRT6 SLC25A36 SLC7A11 SMARCAD1 SNCA SOX9 SP3 SPRY4 SPTLC2 SRRM1 SSBP1 SULF1 SYCP3 TAAR2 TANK TESC TFRC TGFB1 TGM2 TGM5 TLR10 TM6SF1 TMEM139 TNFSF11 TREM2 TRIB1 TST UBA1 UBA5 VEGFB VGLL4 WDR41 WDR81 WHR1 WIPI2 YKT6 ZAP70 ZBTB16 ZDHHC8 ZNF134 ZNF184
Column: EMS117977-supplement-Supplementary_Data2.xlsx-6235_preselected_GeneSets-Unnamed_401
Caption: run the final BubbleMap analysis, we used a total of 24 selected gene sets (**Supplementary Data 2**)

Genes (200): ABCC4 ABHD11 ABR ABRAXAS1 ACRBP ACTN1 ACTR1A ADAM22 ADPRS AHR AIM2 ALDH3A2 AMPH ANTKMT ANXA1 AQP11 ARHGAP24 ARHGEF5 ARNT ARSI ARTN ATG16L2 ATL1 ATOX1 ATP2A2 AURKA BCL3 BNIP3L BOLA1 CARD19 CCL1 CCNB2 CD276 CD4 CDAN1 CDKN2D CHST5 COL2A1 COX6A1 CPEB2 CRYBA1 CSNK1A1 CTSL CWH43 CYB561D2 CYB5R3 CYP27B1 CYP7B1 DCXR DEFB113 DEFB123 DIPK1A DMTF1 DSCAM EDEM1 EEA1 EMC2 EMSY EMX1 ENO3 ENPP1 ERI1 EXTL1 FAP FAXDC2 FBRSL1 FERMT1 FFAR3 FHL3 FLI1 FURIN FXYD3 FYN GABRA3 GLA GPR55 GPR84 GRB14 GTSE1 H3-3B HESX1 HLA-DRB3 HTR7 IARS2 IFIT3 IFNL3 IGFBP6 IL33 IMMT ING5 INPP5D INSL4 IRF1 ITPK1 ITPR3 KCNA1 KIAA0930 KLK10 KLK7 KMO KRT18 KYAT1 KYNU LPP LTB4R2 MAFF MAP3K12 MAPK14 MMP16 MMP3 MRPL13 MSL1 MYOG NUDT19 NUP58 OGA OR2A7 OSTC P2RY1 PARP16 PCDHGC5 PDE4B PDLIM1 PER1 PFDN2 PHF6 PITX2 PLA2G4B PLTP PLXNA1 POM121 PPP4R2 PREX1 PRKAG2 PRKAR1A PRR5 PSMB3 PSMD12 PTCH1 PTPN9 RAB8A RAPSN RBMS3 REST RPS11 SATB1 SCAF1 SDHB SELPLG SEMA6C SHFL SLC16A1 SLC19A2 SLC24A4 SLC25A11 SLC25A13 SLC25A52 SLC35A1 SLC6A6 SLC8A1 SLFN5 SNCAIP SOCS3 SORBS2 SPINK2 SRC STAT3 STK39 STXBP1 SUGP2 SYNE1 SYTL5 TAGLN2 TCTN3 TGM6 TIMM50 TLL2 TLN2 TMEM131L TMEM151B TMEM39A TNFAIP3 TNFSF13B TOB1 TOMM34 TRHR TROAP TSEN2 TYRO3 ULK2 USP5 VCX2 VEGFC VPS33A VTN WLS ZMYM4 ZNF207 ZNF486 ZW10
Column: EMS117977-supplement-Supplementary_Data2.xlsx-6235_preselected_GeneSets-Unnamed_402
Caption: run the final BubbleMap analysis, we used a total of 24 selected gene sets (**Supplementary Data 2**)

Genes (202): AARS2 ACTR1A ADCY7 AGT ANKFY1 AP1B1 APEX2 APOA5 AQP5 ARHGAP35 ARL4C ARMCX1 ARPC1A ARPC5L ASH2L ATF5 ATP2A2 BLM BUB3 C2CD5 CACNB3 CANT1 CAV1 CBFA2T3 CD209 CD44 CDC42BPB CDK1 CHD4 CHRNA4 CHUK CLIC5 CNTN1 CPEB3 CPLX2 CTNND2 CTSB CXCL1 CXCL11 CXCL6 CXCR5 DDAH1 DDX3X DLGAP4 DLL3 DRD5 DUT DYNC1I1 DYNLL1 ECSIT EEIG1 ELOC ELOVL7 ENOSF1 ERCC4 FADS6 FGGY FILIP1L FOXJ2 FOXP3 FSTL5 FUT8 FXYD4 FZD5 GATA3 GBP2 GRIA3 GSN GSTP1 HADH HAGHL HERC3 HHEX HMGCL HSPB1 IAPP ICAM2 IL33R INTS9 IPCEF1 ISCU ITGA6 KIF15 KIF20B KLK5 L3MBTL1 LAD1 LARP4B LBP LDB1 LEPROTL1 LIN7C LITAF LPAR1 MAP3K3 MAPK3 MCM3 MCRIP2 MDH1B MMRN1 MRPL22 MRPL49 MRPS2 MYOCD MYOD1 NAV3 NCOR1 NGFR NIT1 NKX6-1 NME1 NOS2 NPAS4 NPC1 NSD3 NT5E NTRK2 NUP93 OR6B1 PAG1 PAK1 PARD3 PDLIM5 PDZK1 PEX16 PLA2G7 PLG PLXNA2 PML PODXL2 POLE3 POLM PPOX PTAFR PTDSS2 PTH PTPN14 PTPN3 PTPN6 RABIF RANBP3 RICTOR RNF5 RPL27A RRAGC RTL8C RUFY4 RUNDC3A S1PR2 SAP130 SARM1 SCIN SCRIB SECISBP2L SEMA4C SERPINE2 SFTPC SH2D1A SH2D2A SHMT1 SLC22A17 SLC25A20 SLC27A6 SLC2A6 SLC36A2 SMC4 SNRPN SOCS1 SP8 SREBF2 STARD5 STAT3 STEAP2 SUCLG2 SYNC TBC1D19 TBX2 TCEAL2 TFB2M TGFB1 TGM7 TMEM165 TMEM243 TNFRSF4 TPD52 TRAM1 TSPAN16 TUBB2B U2AF1 UBE3A UCK2 ULK1 UQCRFS1 USP19 VCAN VPS8 VSNL1 VWF WRAP73 WSB2 XPNPEP3 ZFYVE19
Column: EMS117977-supplement-Supplementary_Data2.xlsx-6235_preselected_GeneSets-Unnamed_403
Caption: run the final BubbleMap analysis, we used a total of 24 selected gene sets (**Supplementary Data 2**)

Genes (205): A2M ACOD1 AK1 ALDH1A3 AMMECR1L ARG2 ARPC1B ARPP19 ARRB1 ASNS ATP1A3 AURKB BARD1 BPI BRAF BRD4 C3orf18 C6orf89 CBFA2T2 CBX3 CCDC78 CCR6 CD180 CD1E CD69 CEP57 CISD3 CLDN7 CLEC3B CLN3 CMA1 CNN2 COX8A CSPP1 CTSL CYLD CYTH3 DAPL1 DCLRE1C DHX16 DLL1 DMRTA1 DRP2 EIF4G2 EPHA4 EVI2B FAM13B FAM20A FAM229B FAM78A FAT2 FER FKBP11 FMNL3 FOXC1 FXYD3 GCLC GDNF GFUS GLP2R GLYATL1 GNA11 GNG10 GRIK2 HCAR2 HDAC4 HFE HIP1 HOPX HOXA2 IFIT1 IFNA13 IFNA6 IGFN1 IL32 IL33 IMP4 INAVA INHBA ITGA3 ITPRID2 KANK1 KCNK2 KCTD4 KITLG KLRK1 KRTAP5-8 LAMC1 LGALS1 LIN7B LRRK1 MAGED1 MBP MICAL1 MRC1 MRPL19 MRPL9 MRPS7 MSI1 MTTP MUC17 MVB12B MXRA7 NCF1 NFKBIA NHLRC2 NKAP NLGN1 NOTCH1 NSD2 OASL ODC1 OLFML3 OR4C46 OSBPL7 OTUD4 PCDHA3 PDIA3 PDYN PEX13 PGAP6 PGK1 PGS1 PIM1 PLXNA3 PRDX3 PRR3 PSAT1 PSD2 PTGR1 PTGS1 PTPRF PUM3 PXDNL PYGL RALGAPA2 REG3A RPP21 RUNX1T1 SAMD4A SCAND1 SCN3A SEMA7A SH3D19 SHC1 SLC16A1 SLC18A1 SLC1A3 SLC22A2 SLC22A23 SLC25A1 SLC25A25 SLC25A31 SLC25A37 SLC6A2 SLC9A3 SNCAIP SOCS5 SP100 SPINT2 SSH2 SSH3 STARD8 STK17B STX4 SUCLG2 TAF6L TBX21 TBXT TCF12 TCTA TENM1 TICAM1 TIGD2 TIMP1 TMEM235 TMEM37 TMOD2 TNFRSF11B TNFRSF13C TNXB TOB2 TRA2A TRAK2 TRIM71 TRIP6 TRPV2 TSLIG3A TSTD1 TWIST1 TXN2 UGP2 UHRF1 ULBP3 UNC13D UQCRB USP24 VPS25 VTI1B WEE1 WNT6 XIAP ZFYVE9 ZNF263 ZWILCH
Column: EMS117977-supplement-Supplementary_Data2.xlsx-6235_preselected_GeneSets-Unnamed_404
Caption: run the final BubbleMap analysis, we used a total of 24 selected gene sets (**Supplementary Data 2**)

Genes (201): ABCC5 ACOT7 ACSL4 ACSM3 ADTRP AFF3 AFF4 AFG2B AK1 AK2 AKT1 ALAD ALOXE3 ANXA1 ANXA3 APOA1 APP ARHGAP12 ARHGAP21 ARL6IP5 ATP1B3 ATP5MGL ATP6V0E2 BLOC1S1 BOP1 CA9 CALU CAPG CARD11 CCL11 CD2BP2 CD59 CDC42EP5 CDHR5 CDK10 CDV3 CELSR3 CEMIP CHAF1A CHMP3 CHN2 CIT COA1 COPS3 COX18 CPAMD8 CPNE5 CREB3 CRYGB CTHRC1 DAGLA DDX21 DLD DNHD1 DUSP1 EIF3B ELL2 EMC4 ENO2 EPHA2 EVX1 F3 FAM110A FAM3B FAS FBP1 FFAR4 FGD2 FGF7 FICD FOXP1 G0S2 GABRA1 GABRR3 GAD1 GAGE5 GAPVD1 GAS6 GIPR GIT2 GPR26 GPX1 GRIA2 H3C1 HAVCR2 HMOX2 HOXC4 HYAL2 HYAL4 ID1 ID3 IFNL1 IL12RB1 ITGB4 JAK3 KCNMA1 KIF14 KLF3 KLHL6 KLRB1 KNCN LARP4 LMOD2 LMOD3 MALT1 MAP2K3 MC3R MECOM MEIS1 MIA2 MLLT6 MPC2 MRPL24 MSH6 MVP MYD88 NCKAP1L NDUFAF3 NDUFB6 NDUFB7 NDUFS8 NEDD4 NFIX NLGN4X NMUR1 NOX4 NPNT NPPA NUF2 OASL OLIG3 OPN4 OR2A42 P2RX6 P2RX7 PAX8 PBXIP1 PCDHA4 PDGFA PEG10 PHKB PINK1 PLXNA4 PM20D2 PPP1R12A PRKN PRMT7 PTPRC PTPRR PTTG1 RABEP1 RAN RANGRF RARS1 RHEB RNF5 ROCK2 RPS14 S1PR5 SAE1 SDC1 SDHAF2 SERINC5 SESN2 SLC16A9 SLC1A1 SLC25A13 SLC25A17 SLC2A2 SLC35G2 SLC9A2 SNTG1 SOCS2 SPCS2 SPINK2 SPRY1 SREBF2 SSBP2 SYK SYNJ1 SYTL2 THEMIS TIMP2 TLR8 TMC6 TMT1A TNFSF13B TOPBP1 TPCN1 UPP1 USP49 VEGFA VSNL1 WHAMM WLS WNT8B XK YWHAE YWHAZ ZMAT4 ZP3
Column: EMS117977-supplement-Supplementary_Data2.xlsx-6235_preselected_GeneSets-Unnamed_405
Caption: run the final BubbleMap analysis, we used a total of 24 selected gene sets (**Supplementary Data 2**)

Genes (201): ADAM17 AFAP1L1 AGL AGR2 AHI1 AKAP10 ALDH3A2 ANGPTL4 ARHGAP6 ARHGEF18 ASB11 ATP6V0A1 BLNK C1S CACNA1F CALCOCO1 CAMK4 CAMP CASC3 CCDC15 CCL20 CCNJ CD3D CD55 CDON CGNL1 CHRNB1 CLEC2A CNST COQ5 CORO1C CPN1 CSF2RA CTDSP1 CTSW CX3CR1 CXCL16 CYB5R3 CYP27B1 CYYR1 DAB2 DEPTOR DIAPH2 DISC1 DMD DNAJB9 EDN1 EMILIN3 EXO1 FCN1 FER FN1 FNTA FOLR2 FOS FOXP2 FZD5 GET4 GLMN GNG3 GNG8 GRK6 GSS HDAC6 HEY2 HIGD1A HLA-DRA HS6ST2 HSPA1A HTN1 ICAM1 IDO1 IER3 IFNLR1 IGF2 IGFBP3 IGLL1 IGSF11 IL1B IMMP2L ITGB1BP1 JARID2 KCNB1 KLHL14 KLHL21 KRT16 LEP LIMCH1 LIPC LRRC3B LRRC8A LUC7L3 LYVE1 MAP7D1 MAPK3 MAPK7 MAPRE3 MARCHF1 MECR METAP1 MMRN1 MRPL22 MRPL23 MRPS23 MRPS30 MSX1 MTCH1 NAV1 NBN NCF2 NCR3LG1 NDRG2 NDUFB1 NECAP2 NEDD8 NIN NLN NRP2 NUDT10 NUP133 NUTF2 OIP5 OR52I2 OR8D4 PARP11 PARP14 PCDHA5 PDGFRL PDP1 PFDN5 PLA2G5 PLAT PLAU PLD6 PLEKHA3 PLSCR1 PLXNB1 PLXNB2 POLD1 PREB PRKCB PRKCQ PRKD3 PROSER1 PRR15 PSAP PSMC4 PSMF1 PTGER2 PTGIR RAB5C RALBP1 RARA RFESD RGS16 RIOK2 RIPK1 RNF38 RPS6 RUNX1T1 SALL1 SESN2 SGK1 SLC24A1 SLC25A41 SLC25A6 SLC30A3 SLCO4A1 SNAI1 SNAP25 SPARC SRC STEAP4 STX1B SUZ12 TACR2 TATDN2 TCF7L2 TF TGFBR3 THBS4 TIMP3 TLL1 TMEM171 TMEM8B TNFRSF10B TNFRSF14 TNIK TNPO1 TPCN1 UBA1 UPP1 UROD VAMP2 VAV1 WNK4 XPO1 YES1 ZFAND2A ZFHX3 ZNF385B
Column: EMS117977-supplement-Supplementary_Data2.xlsx-6235_preselected_GeneSets-Unnamed_406
Caption: run the final BubbleMap analysis, we used a total of 24 selected gene sets (**Supplementary Data 2**)

Genes (199): ABL1 ACOT13 ACTR2 ADIPOR2 ADRA1D ADRA2A AKR1B15 ANO4 AP3S2 APOC2 ARGLU1 ARHGAP19 ARLN AS3MT ATL2 ATP6V1B2 AURKA BCKDHA BCL10 BCL6 BRAT1 C3AR1 CACNB2 CAMK1D CAMK2N1 CASP3 CBLN2 CCN2 CCR10 CD55 CD79A CDH1 CDH23 CDKN2A CENPF CGN CLCN6 CLIP1 CNTNAP2 COX8A CYP11B2 DCTN4 DDI2 DGCR2 DPEP3 DPP4 EDN1 EIF4G3 EIF4H ELAPOR1 EPB41L1 FBLN2 FCGBP FERMT2 FGF13 FGG FIP1L1 FOS FUT1 GABBR2 GDE1 GLA GLOD4 GREM1 GSS GSTA4 GUK1 H2BC12 HACD2 HIKESHI HNRNPA2B1 HPS4 HPX HSPB1 HTRA1 IFIT1B ILK ITFG2 ITGA10 KCNJ11 KCTD4 KCTD8 KCTD9 KDM4A KIF23 LDOC1 LETM2 LGI2 LHX3 LPGAT1 LSM1 MAD2L2 MALSU1 MAP3K7 MAPK14 MCTP1 ME1 MESP1 MRPL44 MRPL54 MSC MT4 NAV3 NCKAP1L NDRG1 NDUFS4 NECAB2 NEXMIF NFS1 NOP53 OLIG2 OR5F1 OXTR PATL1 PCDHB1 PER2 PIK3CG PLA2G4C PLEKHB1 PLXNB2 PPFIA3 PPP3CA PRAF2 PRKCA PRKG1 PRR5 PRSS2 PSD PSMD14 PTMA PTPRC PUDP PYGO2 RAB1A RAB22A RAB3C RAET1G RAI14 RAPH1 RIOK1 RNF180 RPAIN RPGRIP1L RUNX1 RUVBL2 RYR1 SBF2 SCYL2 SFPQ SFT2D2 SLC5A6 SLC7A7 SNX19 SOD2 ST8SIA4 STK17A STMN2 STXBP3 STYK1 TBL1XR1 TBXA2R TFEB TGFB2 TGIF1 TGM3 THNSL2 TIMP4 TMEM177 TMSB15A TNFSF15 TNRC6B TOMM22 TPM3 TPM4 TPST1 TRIM39 TRIM46 TRIM63 TRPC6 TSPAN32 TSPAN33 TYROBP TYRP1 UBE2G2 UTP18 WAS WIPF3 WNT3 WNT7B YARS2 YWHAZ ZBTB18 ZBTB39 ZCCHC18 ZCCHC3 ZFAND2B ZKSCAN5 ZNF281 ZXDC
Column: EMS117977-supplement-Supplementary_Data2.xlsx-6235_preselected_GeneSets-Unnamed_407
Caption: run the final BubbleMap analysis, we used a total of 24 selected gene sets (**Supplementary Data 2**)

Genes (199): AATF ACSL5 ACY1 ADISSP ADRA2B AFAP1 AKAP10 ALCAM ANKRD40 APOBEC1 ATXN7 B2M C11orf52 C1orf122 CALHM1 CAPN3 CBX5 CBY1 CCNA2 CCR7 CD27 CD52 CEP41 CFL2 CGAS CHEK2 CLEC4G CPT1B CYFIP2 CYP17A1 DBI DDT DDX60 DEFB104B DGCR6 DNAJC14 DNAJC5 DNM1L DPYSL2 DRAM2 EBNA1BP2 EFHD2 ENTPD1 EOGT FBXW7 FIBCD1 FOXF1 FOXP4 FUT8 GDE1 GLDC GNA15 GNL1 GPC6 GPI GPX7 GRK6 GSN GSTT2B HAPLN1 HELZ HIVEP2 HMGA2 HNRNPA0 HNRNPUL1 HOXB7 HRG HSDL1 HYAL2 ICA1L IFNA10 IFTAP IKBKE IL1A IL1R2 IQGAP2 IRAK2 IRF4 ITIH4 JUNB KCNA2 KIRREL3 LCP2 LILRB1 LIMA1 LLGL2 LRP8 MAP2K7 MIDEAS MMP7 MRPL22 MTM1 N4BP3 NAMPT NANP NAPG NDUFAF3 NDUFV2 NEDD1 NINJ2 NOC3L NR4A3 NXF1 NYAP1 OPTN OR5AP2 PAPOLB PBK PCBP4 PCDH8 PCOLCE PDGFRB PDK4 PEBP4 PGM1 PHETA1 PHF3 PIM1 PKP3 PLP2 PLPP1 PLXNB3 POLG PPM1G PRB4 PRELP PROP1 PTAFR PTN PYDC1 RAB34 RAB5B RANBP9 RAPGEF2 RASA1 REEP4 RGS8 RIN3 RNF122 RNF14 RPL12 RUNX1T1 SDHB SELENON SEPSECS SERPINA5 SGK1 SGMS2 SH2B2 SLC1A1 SLC25A20 SLC30A1 SLC35G1 SLC4A10 SMAD3 SRPX2 SRSF4 STYXL1 SUMO3 SYNE2 SYNM SYP SYTL1 TACR2 TATDN3 TBC1D20 TBX20 TGIF2LY TIAM1 TIMM21 TLL1 TMED6 TMEM9 TMSB15A TMX3 TNF TNRC6A TOP1 TPST1 TRAF3IP3 TRIM33 TRNT1 TRPV4 TSPAN6 TTI1 UBD UBE2L6 UBE2R2 UBL5 UBQLN2 UFC1 UQCRB USP10 USP9Y WDR41 XAB2 YTHDC1 YWHAG ZBTB1
Column: EMS117977-supplement-Supplementary_Data2.xlsx-6235_preselected_GeneSets-Unnamed_408
Caption: run the final BubbleMap analysis, we used a total of 24 selected gene sets (**Supplementary Data 2**)

Genes (200): ABCG1 ACAT1 ADAMTS5 ADAMTSL2 ADGRB1 ADGRL1 AK1 AKIRIN2 AMBP APBB2 ARK2N ARMC10 ATP11C BAAT BMPER BPTF BTG3 C4BPA CA9 CANX CARD6 CARTPT CCNT1 CCR1 CEP135 CHRNE CLN3 COG6 COLEC12 COX5B CR1 CREB3L2 CREBBP CSRP1 CSRP3 CTR9 CYC1 CYP2C19 DCTN1 DEFA3 DEFB105A DENND10 DNAJC13 EGF EGLN3 EIF4B EPHA4 ERCC8 F2R FAM53B FEN1 FKBP1B FKBP4 FOLH1 FOXL2 FOXP2 FZD6 GATA3 GATA5 GBP6 GGCT GLB1L GMEB1 GNRH1 GPATCH1 GPX2 HDAC2 HHLA2 HYAL3 IFI27 IFITM3 IGSF3 IL12B IL17RB INSL3 ITGAD ITPRID2 JOSD1 KANK3 KCNC1 KCNC4 KCNJ12 LAMB2 LCN8 LRRC8A LYRM4 LZIC MAFK MAL MAP2K2 MAP2K6 MAT2B MED12 MEIS1 MFSD2A MGMT MINDY1 MTG2 MYDGF MYOZ2 N4BP2L1 NAGA NEUROD1 NR1D2 NUDT22 NUFIP2 OFD1 OLIG3 OMG OR52L1 P2RY14 PAK3 PBX3 PCDHA1 PCID2 PDCD5 PDGFB PDIA4 PDIA5 PEX13 PEX19 PHKB PIGV PKP3 PLXNC1 PMPCB POLB POLR3D POU3F3 PPP1R15B PRB3 PRDM2 PRKN PRMT2 PROS1 PYCR2 RAB29 RAB32 RAP1GAP RBM14 RBMX RBX1 REL RNF11 RPL23 RRAS S100A1 S100A8 S1PR2 SCARB1 SCGN SDR39U1 SIK1 SLC11A1 SLC1A2 SLC25A2 SLC25A28 SLF2 SOX4 SP110 SPTBN2 SRF SRGN SRSF11 SS18L1 SSX2 STAT1 STIM2 STRADB SUPT3H SYPL2 TACO1 TBC1D12 TCTN1 TGIF2 TIMP1 TLL2 TMEM69 TNC TNFSF13 TNIP2 TPM1 TRAF5 TRAF6 TRIO TRIP10 TRPV4 TSG101 TSPAN4 TTC19 TYROBP UQCRC2 VAMP8 VPS45 WAS WDR1 YWHAB ZDHHC17 ZHX2 ZNF560
Column: EMS117977-supplement-Supplementary_Data2.xlsx-6235_preselected_GeneSets-Unnamed_409
Caption: run the final BubbleMap analysis, we used a total of 24 selected gene sets (**Supplementary Data 2**)

Genes (198): ABCA8 ACTN1 ADAMTS4 AGT AKAP1 ALAD ALDH3B1 AMOT ANK3 AP3B1 APLNR APOH ARFIP2 ARL4A ARMC9 ATG7 AXIN1 B3GALT2 B3GNT8 BAK1 BCKDHB BHLHE40 C3 C4A C4B CA2 CALCOCO2 CBR3 CCDC117 CCN1 CCN4 CCP110 CCS CD180 CD248 CD68 CDH15 CDS2 CEACAM1 CELA1 CEP57 CHGA CHMP4A CHRNG CLCN3 CLCN5 CLDN8 CLINT1 CLIP2 COPS4 COQ3 CORO1A CORO7 CPEB4 CSNK2B CTSC CXCL11 CXCR4 DCUN1D3 DDHD1 DIMT1 DOCK5 DPP8 ECHS1 ELMO1 EVA1A EXTL1 EZR FAM117A FAM131B FGF20 FGFR1OP2 FNDC3A FOS FOXI2 FPGS FXYD5 GALK2 GCFC2 GJD2 GOSR2 GP1BB GPR162 GPRC5B GPSM3 GRIN1 GSR GSTO1 H3C3 HLA-DPA1 HOXB3 HPGD HSPA1L HSPA8 IDH2 IFNA5 IL17B IL17RB IL33 ILK IRF7 ISG15 ITGB3 ITPR2 KIAA0513 KLF3 KLHL40 LOX LPL LRRC40 MACROD1 MARK2 MCAM MMP10 MPC1 MRPL9 MRPS12 MRPS26 MST1R NCAPG NEO1 NET1 NFE2 NFKB2 NPAS4 OSR2 OXCT1 PACSIN3 PAF1 PCDHA7 PHACTR3 PHF8 PIK3CG PIP4K2C PLA2G7 PLXND1 PMPCB PPP1R3B PRDM8 PRKAG2 PRRC2C PSEN1 PTEN PTPN22 PTPRD PYGL RABL6 RAF1 RBBP7 RBFOX1 RBM8A RCC2 REL RFTN1 RFX3 RIMS2 RND2 ROBO1 RPP30 RPS6KA2 RXFP4 S1PR4 SAFB SCAMP5 SCN4B SELP SH3BP4 SHH SLC10A7 SLC22A14 SLC24A3 SLC25A3 SLC30A9 SLC39A10 SLCO1A2 SLF2 TK1 TMPRSS15 TNNC1 TNNT1 TNS2 TOR3A TRIB2 TRMT9B TSC2 TTN TUBA3C TUG1 ULK2 UQCRC2 VAMP8 VASP VCAM1 VEGFA VRK3 WNT9A XPNPEP3 ZNF678
Column: EMS117977-supplement-Supplementary_Data2.xlsx-6235_preselected_GeneSets-Unnamed_410
Caption: run the final BubbleMap analysis, we used a total of 24 selected gene sets (**Supplementary Data 2**)

Genes (194): ABAT ABCC4 ACAA1 ACOT13 ACSL1 ACY1 ADAMTS9 ADORA2A AKIP1 AMH AP2M1 AP3S1 APBA2 ARFGEF2 ARL4C ASB15 ATP11A BAG5 BAIAP2 BATF2 BMPR1B CA2 CALM1 CAMK1G CAMSAP2 CAPZA1 CARMIL1 CASK CAV3 CBLN1 CCDC88B CCDC97 CCN6 CCR1 CHMP1B CLCN2 CLGN CLNS1A COQ7 CSTA CXXC4 CYB5R3 CYP7A1 DACT3 DIP2C DMPK DNAJC3 DRD3 DUOX2 DUSP1 DUSP9 EIF2AK2 EIF3I EMG1 EMP1 EPAS1 EVX1 EXOSC3 F12 FHL1 FYN GATA3 GCNT2 GCNT4 GLS GNE GPM6B GRB7 GRK6 HLA-DRB3 HOMER1 HPSE HSF2BP HYAL3 IFIH1 IL18 IL1R2 IL7R IPO4 ISG20L2 ITGB7 ITM2A JAK2 JAM2 KCNA6 KCNJ8 KCNK18 KDM1A KIF17 KIRREL2 KLF15 KNTC1 KPNA3 LAMA2 LBP LDLRAP1 LIMA1 LRCH4 MAFF MAGEL2 MAP2K2 MAP4K2 MDFIC MGLL MMP12 MMP15 MMP9 MRGPRE MTX1 NDUFS6 NDUFV1 NIPSNAP2 NTRK1 OPRPN OR1I1 OR52B6 OSBPL9 PAPOLA PASK PAXIP1 PCDH1 PKLR PLGRKT PLIN2 PLPP5 PLSCR1 PMAIP1 POLD2 POLR2F POLR2H POU4F3 PPARD PPARG PPBP PPFIBP2 PPP1CC PRDM2 PRELP PREX1 PSMA4 PSME3IP1 PTF1A QSER1 RAB35 RAB37 RAB3B RCAN2 RCC1 RHOT1 RUVBL2 RXRA SCN5A SCO2 SCRG1 SEC23IP SERBP1 SGIP1 SH2B1 SHFL SHROOM2 SHROOM3 SKIL SLAMF6 SLC44A5 SLC6A1 SMARCD1 SRPX2 STAM STK17B STOML1 SUN5 SYK TCEA1 TGDS TGFA TIMM22 TKTL1 TMEM102 TMEM35B TMOD2 TPBG TRIM59 TRPV1 TXNDC2 WDR31 WNT2 WNT4 YWHAB YWHAE ZBTB25 ZBTB37 ZFP36 ZMAT4 ZNF560
Column: EMS117977-supplement-Supplementary_Data2.xlsx-6235_preselected_GeneSets-Unnamed_411
Caption: run the final BubbleMap analysis, we used a total of 24 selected gene sets (**Supplementary Data 2**)

Genes (194): ABCA7 ACAA2 ACTB ACTR2 AHR AKR7A2 AKT3 ALKBH7 ALOX15 AMIGO2 AMN ANGPT1 ANO4 ANP32B ANXA5 APBB2 APOL5 AREG ARRDC4 ATP5PD B3GALT6 BANP BMP6 BRSK2 C5AR1 C9orf85 CA12 CALM2 CASP1 CCL11 CCNB1 CCT2 CD36 CD40LG CDK16 CDKN3 CEP57 CFI CKAP5 CLEC4E CLIC4 COL5A1 COPS4 CORT COX15 CRYM CTSH CXCL1 CXCR3 DDX3Y DEFA5 DENND3 DKK3 DLL3 DOK7 DOP1A DYNC2I1 DYNC2I2 DYNLT3 EGR1 EIF1 ENY2 EPB42 FADD FBLL1 FGFBP1 FOXG1 FOXQ1 FXYD5 GALR2 GATA4 GCA GEMIN6 GGT1 GINS4 GJB1 GLDC GREM1 GSTA4 H3C11 HGS HLA-DRB5 HNRNPUL1 HOXB5 HPX HSD17B8 IDS INHBB INSIG1 ITGB3 KCNG3 KCTD15 KRT17 KRT6B LAD1 LAMC1 LCP1 LETM1 LMOD2 LRP6 LRRC32 LYL1 MAGEA6 MAGI3 MATN1 MAVS MBOAT2 MFAP1 MFGE8 MLC1 MMRN2 MORC4 MRPL58 MRPS2 MRPS9 MST1R MTA1 MTG2 MTOR MYL2 MYO9A NDUFC1 NEDD4 NFKB1 NKIRAS1 NLRC5 NUDT1 OGDH OR10A2 OXSR1 PDE4D PDGFRA PHF6 PLXNC1 POLR2F POMZP3 POU2F1 PRORP PSIP1 PSMB5 PWWP2B RAB5C RABGGTB RAI1 RASGEF1A RBMS1 RCOR2 REG1A RFTN2 RIMKLB RPL7L1 SEC24A SELENOW SENP1 SENP8 SEPHS2 SERBP1 SERINC5 SGIP1 SHANK3 SIK1 SIN3A SLC39A6 SLC39A8 SNX1 SORBS1 SOX5 SPIN3 SPSB2 SRPX SST ST6GALNAC4 SYT10 TCF21 THEMIS TIMM22 TLR8 TOGARAM1 TPM1 TRIM7 TRPV1 TSC22D3 TSEN15 TSR1 TTR TXNDC17 TXNIP UBE2K UTS2R VLDLR WFDC3 WNT4 ZFAND2A ZFP36L1
Column: EMS117977-supplement-Supplementary_Data2.xlsx-6235_preselected_GeneSets-Unnamed_412
Caption: run the final BubbleMap analysis, we used a total of 24 selected gene sets (**Supplementary Data 2**)

Genes (196): ADGRB2 ADNP ADORA1 AHI1 ALAS1 ALDH1A2 ANGPT2 ANKRD28 ANOS1 ARC ARFGAP2 ARHGAP35 ARID2 ASB8 ASCL4 ATP5F1B ATP5IF1 ATP5MF ATP6AP1 ATP6V1G2 ATXN1 B2M BORCS5 C8B C9orf85 CA7 CALM3 CAMKK1 CAPRIN2 CBX3 CCDC71 CCKBR CD200R1 CD244 CD44 CD84 CDH3 CDK1 CENPC CFLAR CHN2 CLC CLCN5 CLIC2 CLNK COL1A2 COL9A1 CP CRTC2 CRYAA CXCR6 CYB561D1 CYP2A7 CYP2C8 DECR1 DEFB114 DENND2D DHDH DMRTA1 DSG2 EN1 ENO3 EXOSC4 EXTL3 FANCD2 FASLG FGD5 FMNL3 FOXP2 FOXS1 FXYD2 FYRD1 GDF15 GFRA2 GGTLC2 GLRX2 GRIA2 HAT1 HOXB8 HS3ST2 HSPA1A IL32 INAVA IRF1 IRF7 IRGC ITGA9 ITGB1 ITGB1BP1 ITGBL1 KCNJ2 KNG1 LAMTOR3 LEP LIMCH1 LMOD1 LXN MAPK12 MCOLN1 MDH1 MERTK MFNG MNDA MRPL13 MRPL41 MRPL47 MRPS18B MTCH2 MYO5B NACA NDFIP2 NDUFB8 NRAS NRCAM OR51G1 OR6C2 OXLD1 PA2G4 PALM2AKAP2 PAPOLG PCDH19 PCDHA2 PDCD5 PDCD6IP PDE6A PDK4 PEPD PER1 PLEKHH3 POFUT2 POLR3K PRKCI PRKCQ PRNP PRPS1 PSENEN PSMD14 PTHLH RAB10 RAB8A RAP1B RAP2A RCOR1 REG1B RHBG RIMS3 RMND5B RNF217 RPL15 RPS9 RRAD RRM2 RXRA SAA2 SAP18 SEH1L SGK1 SHC3 SHROOM2 SIRPA SLC34A1 SLC39A7 SLPI SMAD3 SOCS1 SOX5 SPINK5 SSR3 TBX21 TCEAL3 TFR2 THPO TIPARP TM6SF1 TMEM143 TMEM167B TNFAIP3 TNFRSF21 TNIP1 TOR3A TPSAB1 TRAPPC2L TRIM14 TRNT1 TTC28 TXNDC12 UPK1B UQCRC2 UQCRQ VSNL1 WNK4 WNT3 WNT9A YES1 ZNF207 ZNF33B
Column: EMS117977-supplement-Supplementary_Data2.xlsx-6235_preselected_GeneSets-Unnamed_413
Caption: run the final BubbleMap analysis, we used a total of 24 selected gene sets (**Supplementary Data 2**)

Genes (198): ACADL ACLY ACOT9 ACSL6 ACTN4 ACTR2 AKAP12 ALAS2 ALDH2 ALDOA ANGPT4 ANKRD17 ANO4 ANXA2 AP2A1 APLP1 ARHGAP4 ARPC1A ATOH8 ATP2C1 BLID C14orf119 C1S CACNG8 CAD CCDC174 CCDC86 CCHCR1 CCL13 CCNE2 CCNL1 CCT7 CD101 CD28 CD74 CDC50A CENPV CFL2 CHUK CLCN1 COG3 CP CPNE2 CSDC2 CSF1 CSGALNACT2 CYLC2 CYP17A1 DEFA1 DEFA1B DLG1 DNAJB2 DRAM1 ELOVL2 F2R FANCG FEZF2 FGF13 FGF23 FOXP3 FRAT2 G0S2 GABRG1 GARRE1 GEMIN7 GFM2 GINS1 GIPC2 GOLGA2 GPM6A GRIA1 GRK1 GSKIP H2BC12L H3C3 H3C6 HBP1 HDAC2 HEPACAM2 HNRNPA2B1 HS3ST6 HSD17B4 HUWE1 ICAM2 IKBKB IL13RA2 IL3RA INO80C IRF7 KCNIP4 KCNQ1 KCTD10 KLK14 KLK8 KLKB1 LEF1 LIMK1 LPO LY6D MADD MAGED2 MFAP2 MFHAS1 MLC1 MTERF3 MX2 MYCT1 MYL12A NDUFAF2 NECTIN4 NFKBIE NREP NUCB1 NUMB OGT OPN3 OPRM1 OR6C4 P2RY2 PDZD2 PGM2L1 PHTF2 PHYH PITPNC1 PITPNM2 PKP2 PLAGL1 PLK4 POU5F1 PPP6R3 PRKAB2 PRKD1 PSMD14 PSMD2 RAB11A RAB1A RAB43 REG3A RELA RGL2 RHEB RHOV ROBO4 RPN2 RPS2 RPS25 S100A3 SALL2 SCRN1 SEMA4G SENP3 SERINC2 SERPINE2 SH3BP1 SHMT1 SKAP2 SLC25A28 SLC2A13 SLC30A7 SLC40A1 SLC5A3 SNAP29 SNRPD2 SNX14 SNX27 SORT1 SOX4 SPON2 SPPL2C SREBF1 SSU72 ST8SIA4 STARD4 SZT2 TMED5 TMEM128 TNIP2 TNN TRMT13 TSKU TSPAN32 TTYH2 UBE2D2 UBE2E2 UBE3A UCP2 UFSP2 UGCG UQCC4 VAMP2 VAV2 VIM VMP1 WSB1 WWC1 XRCC5 ZNF367 ZNF609
Column: EMS117977-supplement-Supplementary_Data2.xlsx-6235_preselected_GeneSets-Unnamed_414
Caption: run the final BubbleMap analysis, we used a total of 24 selected gene sets (**Supplementary Data 2**)

Genes (194): ABCA1 ACAA2 ACSL6 AGXT ANGPTL1 ANKRD44 ANTXR1 ANTXR2 ANXA10 APOBEC3F AREL1 ARHGEF7 ARLN ASB2 ATF2 ATM ATP5PD ATPAF2 AVP BCL3 BLCAP BMPER BORCS7 CALD1 CALU CCR2 CCRL2 CCT5 CD200R1 CDC45 CDC50B CDK9 CHCHD1 CLCNKB CLN3 CLPX COG4 COL7A1 CREBL2 CRYZL1 CTSB CYP46A1 DEFA6 DEFB1 DEFB104B DKK1 DLD DOK1 ECI2 FADD FADS6 FGF12 FGF9 FOXP1 GABRP GAS2L1 GJA1 GPR150 GRM7 HERC6 HLX HRH3 HSD17B12 HSPA1A HTR6 IDO1 IFRD2 IFT172 IGFBP6 IGSF5 IL10RA IRF7 IRF8 ITGA2 ITGA5 JRK KCNJ14 KCNN4 KCNQ4 KCNS3 KLF5 KLF6 KREMEN2 LAMC3 LEF1 LETM1 LHFPL1 LIME1 LRP12 LRRC20 LUM MAGI1 MAL2 MAOB MAPK1 MED4 MICU2 MPDU1 MRGPRF MSH6 MTSS1 MYO19 NAE1 NDUFB4 NOL4 NPHP4 NRP2 NSUN3 NUMBL OAS1 ODF1 OGG1 OLFM1 OR8S1 OTOF P2RX5 PCYT1A PDE2A PDE4B PER2 PGM1 PHF20L1 PHLDA2 PHLDB1 PIK3R6 PLK2 PLS1 PPP1R12A PPP2R5A PRDM2 PRDX3 PSMB3 PSMC4 PSMD6 PTGS2 RAC2 RAD51AP1 RBFOX1 RBM26 RBMS2 RCAN3 REG3G RHOB RHOBTB2 RNF43 RORA RRAS SBF2 SCO2 SEMA3D SFTPA2 SIVA1 SLA2 SLC22A6 SLC9A1 SMG9 SNCA SOX2 SOX6 SPAG9 SPC25 SRC STAT1 STMN2 SYNJ2 SYT10 SYTL2 TCEA2 TCEAL9 TG TGM5 TIMP3 TMEM245 TNFSF8 TOB2 TPST2 TRAF6 TRDN TTC39B UBAC1 UBE2M UBQLN1 UNC93B1 UPB1 VAMP4 VAV3 VIPR2 VMP1 VN1R5 WBP2 WDR6 XIRP2 ZCCHC24 ZER1
Column: EMS117977-supplement-Supplementary_Data2.xlsx-6235_preselected_GeneSets-Unnamed_415
Caption: run the final BubbleMap analysis, we used a total of 24 selected gene sets (**Supplementary Data 2**)

Paper: PMC7610367 (part 22 of 42)
